Paper: PMC10100159
Gene lists read by software from the paper's tables and supplementary files (Rummagene). Names were converted to human gene symbols, whatever the organism studied; row order is not kept.

Column: 40364_2023_Article_483.nxml--Factor
Caption: response and upregulating major histocompatibility complex class I to enhance cytotoxic T lymphocyte reaction [1**3**]  m6A-targeted anti-tumor treatmentMETTL3METTL5KIAA1429IGF2BP2METTL16FTOYTHDF1
Genes (14): ZC3H13, METTL3, YTHDF3, HNRNPA2B1, YTHDF2, ALKBH5, METTL14, FTO, METTL16, YTHDC2, ALKBH3, WTAP, YTHDC1, YTHDF1

Column: 40364_2023_Article_483.nxml--Related_Molecule
Caption: response and upregulating major histocompatibility complex class I to enhance cytotoxic T lymphocyte reaction [1**3**]  m6A-targeted anti-tumor treatmentMETTL3METTL5KIAA1429IGF2BP2METTL16FTOYTHDF1
Genes (18): BPTF, SLC1A5, ACSL4, MYC, LDHB, TLR4, SLC2A4, HK2, FASN, PKM, LDHA, AK4, PDK4, G6PD, GLS, ENO1, SLC2A1, PDK1

Column: 40364_2023_Article_483.nxml--m6A
Caption: response and upregulating major histocompatibility complex class I to enhance cytotoxic T lymphocyte reaction [1**3**]  m6A-targeted anti-tumor treatmentMETTL3METTL5KIAA1429IGF2BP2METTL16FTOYTHDF1
Genes (7): METTL16, IGF2BP2, VIRMA, FTO, YTHDF1, METTL5, METTL3
